Gene lists read by software from the paper's tables and supplementary files (Rummagene). Names were converted to human gene symbols, whatever the organism studied; row order is not kept.

Genes (37): AJAP1, APC, B3GAT2, BCAR1, BRMS1, CDH1, CDKN2A, CDO1, CDX2, CXCL14, DAPK1, GATA5, HLF, HOPX, HOXA1, HOXA7, HOXA9, HOXC9, HOXD11, MARCHF11, MGMT, MLH1, MYL9, NEUROG2, NHERF2, NID2, OPCML, PAX5, PITX2, PTGDR, RASSF1, SHOX2, SOX17, SULF2, TAC1, UNCX, ZFP42
Column: Supplementaryfile1.docx-0-HUGO_Acronymaa

Paper: PMC13562240
